Paper: PMC12667529 (part 1 of 2)
Source: Rummagene, which extracts columns of genes from supplementary tables. Genes are given as human symbols even where the study used another organism, and not in the table's order.

Column: ADVS-12-e05484-s002.xlsx-Fig_5C_MNDTDP_Corrected-Gene_names
Genes (1156): AAK1, AARS1, AASDHPPT, ABAT, ABHD10, ABHD12, ABI1, ABI2, ABLIM1, ACAA1, ACAA2, ACAD8, ACADSB, ACADVL, ACAT1, ACAT2, ACLY, ACO2, ACOT13, ACOT7, ACOT9, ACP1, ACSL6, ACTN1, ACTN4, ACTR1A, ACTR1B, ACTR2, ACTR3, ADAM22, ADAM23, ADD1, ADD2, ADD3, ADSS2, AHCY, AHCYL1, AHNAK, AK1, AK2, AK3, AKAP12, AKR7A2, AKR7A3, ALCAM, ALDH1A1, ALDH1L1, ALDH2, ALDH4A1, ALDH5A1, ALDH6A1, ALDH7A1, ALDH9A1, ALDOA, ALDOC, AMER2, AMPH, ANK2, ANLN, ANXA11, ANXA5, ANXA6, ANXA7, AP1B1, AP1M1, AP2A1, AP2A2, AP2B1, AP2M1, AP2S1, AP3B2, AP3D1, AP3S1, APMAP, APOA1, APOD, APOE, APPL1, AQP4, ARF5, ARFIP2, ARHGAP1, ARHGAP26, ARL3, ARL6IP1, ARL6IP5, ARL8A, ARMC1, ARPC1A, ARPC3, ARPC4, ARPC5L, ASAH1, ASS1, ATIC, ATL1, ATP12A, ATP1A1, ATP1A2, ATP1A3, ATP1B1, ATP1B2, ATP2A2, ATP2B1, ATP2B2, ATP2B3, ATP2B4, ATP5F1A, ATP5F1B, ATP5F1C, ATP5F1D, ATP5MF, ATP5MG, ATP5PB, ATP5PD, ATP5PF, ATP5PO, ATP6AP1, ATP6AP2, ATP6V0A1, ATP6V0C, ATP6V0D1, ATP6V0D2, ATP6V1A, ATP6V1B2, ATP6V1C1, ATP6V1D, ATP6V1F, ATP6V1G2, ATP6V1H, ATP8A1, ATXN10, AUH, BAIAP2, BANF1, BASP1, BCAN, BCAP31, BCAS1, BCL2L13, BDH1, BIN1, BLVRA, BLVRB, BRK1, BSG, BSN, BTBD8, BTF3, BTF3L4, C11orf68, C1QBP, C3, CA1, CA2, CAB39, CAB39L, CACNA2D1, CADM1, CADM2, CADM3, CADM4, CADPS, CALR, CAMK2A, CAMK2B, CAMK2G, CAMKV, CAND1, CANX, CAP1, CAPN1, CAPN2, CAPNS1, CAPZA1, CAPZA2, CAPZB, CARHSP1, CASK, CAT, CBR1, CCT2, CCT3, CCT4, CCT5, CCT6A, CCT7, CCT8, CD200, CD44, CD47, CD81, CD9, CD99L2, CDC37, CDC42, CDH13, CDK5, CDS2, CEND1, CFL1, CHID1, CISD1, CISD2, CKAP5, CKB, CKMT1A, CLASP2, CLDN11, CLIC4, CLIP2, CLPB, CLSTN1, CLTA, CLTB, CLTC, CLTCL1, CLU, CMPK1, CNDP2, CNN3, CNP, CNRIP1, CNTN1, CNTNAP1, CNTNAP2, COMT, COPA, COPS2, COPS3, COPS4, COPS5, COPS6, COPS8, CORO1A, CORO2B, COTL1, COX4I1, COX5A, COX5B, COX6B1, COX6C, COX7A2, COX7C, COXFA4, CPE, CPLX1, CPLX2, CPNE5, CPNE6, CPNE9, CPT2, CRIP2, CRK, CRMP1, CRYAB, CRYL1, CRYM, CRYZ, CS, CSE1L, CSNK1G3, CSNK2B, CSRP1, CST3, CSTB, CTBP1, CTNNA2, CTNNB1, CTNND2, CTSB, CTSD, CUL3, CUL4B, CUL5, CUTA, CYB5R1, CYB5R3, CYC1, CYCS, CYFIP2, CYRIA, CYRIB, DARS1, DBI, DBN1, DCLK1, DCTN1, DCTN2, DCTN3, DCTN4, DCTN6, DCXR, DDAH1, DDX1, DDX17, DDX6, DECR1, DHRS4, DHRS7, DHX9, DIRAS2, DLAT, DLD, DLG1, DLG2, DLG3, DLG4, DLST, DMTN, DMXL2, DNAJA1, DNAJC5, DNAJC6, DNM1, DNM1L, DNM2, DNM3, DNPH1, DPP10, DPP6, DPYSL2, DPYSL3, DPYSL4, DPYSL5, DST, DSTN, DTD1, DUSP3, DYNC1H1, DYNC1LI1, DYNC1LI2, ECHDC1, ECI2, EEA1, EEF1A2, EEF1B2, EEF1D, EEF1G, EEF2, EFHD2, EHD3, EIF2S2, EIF3A, EIF3F, EIF3J, EIF3M, EIF4A2, EIF4G1, EIF5, ELAVL1, ELAVL3, ENDOD1, ENO1, ENO2, ENPP6, EPB41, EPB41L1, EPB41L2, EPB41L3, EPHX1, EPN1, EPRS1, ERMN, ESYT2, ETF1, ETFA, ETFB, EVL, EWSR1, EZR, F3, FABP3, FABP5, FABP7, FAIM2, FAM120A, FARSA, FARSB, FASN, FBXO2, FER1L5, FERMT2, FGA, FGB, FGG, FH, FHL1, FIS1, FKBP4, FLNA, FLOT1, FLOT2, FN3K, FNBP1, FSCN1, FTH1, FUS, FXYD6, G6PD, GABARAPL2, GAD2, GANAB, GAP43, GAPDH, GCDH, GCLC, GDA, GDAP1, GDAP1L1, GDI1, GDI2, GET3, GFAP, GJA1, GLIPR2, GLS, GLTP, GLUL, GMPS, GNA11, GNA13, GNAI2, GNAO1, GNAQ, GNAS, GNAZ, GNB1, GNB2, GNB5, GNG12, GNG2, GNG4, GNG7, GOT1, GOT2, GPD1, GPD1L, GPD2, GPHN, GPI, GPM6A, GPM6B, GPX1, GPX4, GRM2, GSK3A, GSK3B, GSS, GSTM2, GSTM3, GSTM5, GSTP1, GYG1, H1-0, H1-10, H1-2, H1-3, H1-4, H1-5, H4C1, HADH, HADHA, HADHB, HAGH, HAPLN1, HAPLN2, HAPLN4, HBA1, HBB, HBD, HDDC2, HDGFL3, HDHD2, HEPACAM, HGS, HINT1, HINT2, HK1, HMGA1, HMGN1, HNMT, HNRNPA2B1, HNRNPA3, HNRNPAB, HNRNPD, HNRNPDL, HNRNPH1, HNRNPK, HNRNPL, HNRNPM, HNRNPR, HNRNPU, HP1BP3, HPRT1, HSD17B10, HSD17B12, HSD17B4, HSD17B8, HSDL2, HSP90AA1, HSP90AB1, HSP90B1, HSPA12A, HSPA12B, HSPA2, HSPA4, HSPA4L, HSPA5, HSPA8, HSPA9, HSPB1, HSPD1, HSPE1, HSPH1, HUWE1, HYOU1, ICAM5, IDH2, IDH3A, IDH3B, IDH3G, IFI16, IGL, IGSF8, ILF2, ILF3, IMMT, IMPA1, INA, INPP1, IPO5, IQGAP1, IRGQ, ISCU, ISOC1, IST1, ITFG1, ITGB1, IVD, KARS1, KBTBD11, KCNAB2, KCTD12, KHDRBS1, KHSRP, KIAA0513, KIF21A, KIF5B, KIF5C, KLC1, KPNB1, KRAS, KTN1, KYAT3, L1CAM, LAMP2, LANCL1, LANCL2, LARP1, LARS1, LASP1, LDHA, LDHB, LETM1, LGALS1, LGALS3, LGALS3BP, LGI1, LINGO1, LMNA, LONP1, LPP, LRP1, LRPPRC, LRRC47, LRRC57, LRRC59, LSAMP, LY6H, MACF1, MACROD1, MACROH2A1, MADD, MAG, MAOB, MAP1A, MAP1B, MAP1LC3A, MAP1S, MAP2, MAP2K1, MAP2K4, MAP4, MAP6, MAP7D1, MAPK1, MAPK3, MAPRE2, MAPRE3, MAPT, MARCKS, MATR3, MBP, MCAM, MDH1, MDH2, MECP2, MECR, MGLL, MGST3, MMAA, MOG, MPI, MPST, MRAS, MRPL12, MSN, MT-ATP6, MT-CO2, MTCH2, MTCL3, MYCBP2, MYEF2, MYH10, MYH11, MYH9, MYL6, MYO5A, MYO6, MYO7B, NACA, NAMPT, NAP1L1, NAP1L4, NAPA, NAPB, NAPG, NARS1, NAXD, NAXE, NCALD, NCAM1, NCAM2, NCDN, NCEH1, NCKAP1, NCS1, NDRG1, NDRG2, NDRG3, NDRG4, NDUFA10, NDUFA12, NDUFA2, NDUFA5, NDUFA7, NDUFA9, NDUFAF4, NDUFB9, NDUFS1, NDUFS2, NDUFS3, NDUFS6, NDUFS8, NDUFV1, NDUFV2, NDUFV3, NECAP1, NECTIN1, NEFH, NEFL, NEFM, NEGR1, NFASC, NFS1, NHERF1, NIPSNAP1, NIPSNAP2, NIT2, NME1, NNT, NONO, NPEPPS, NPM1, NPTN, NPTX1, NRCAM, NRGN, NRXN3, NSF, NT5C2, NTM, NUCKS1, NUCLEOLIN, NUDC, NUDCD3, NUDT21, NUMBL, OAT, OGDH, OGFRL1, OLA1, OMG, OPA1, OPALIN, OPCML, ORM1, OSBP, OSBPL1A, OTUB1, OXCT1, OXR1, PABPC4, PACS1, PACSIN1, PACSIN2, PADI2, PAFAH1B1, PAFAH1B2, PAICS, PAK1, PAK2, PAK3, PALM, PARK7, PARP1, PCBP1, PCCA, PCDH1, PCDH9, PCMT1, PCNX2, PCSK1, PCSK1N, PCYOX1, PCYT2, PDCD6, PDCD6IP, PDE1A, PDE2A, PDHA1, PDHB, PDHX, PDIA3, PDIA6, PDK2, PDK3, PDXP, PEA15, PEBP1, PEF1, PFDN2, PFKL, PFKM, PFKP, PFN1, PFN2, PGAM1, PGK1, PGM1, PGM2L1, PGRMC1, PHB1, PHB2, PHGDH, PHPT1, PHYHIP, PHYHIPL, PICALM, PIN1, PIP4K2A, PIP4K2C, PITPNA, PITPNB, PKM, PLCB1, PLCXD3, PLEC, PLIN3, PLP1, PLS3, PLXNA1, PLXNA4, PMP2, PMPCA, PON2, PPA1, PPIA, PPM1H, PPME1, PPP1CB, PPP1R7, PPP2CA, PPP2R1A, PPP2R2A, PPP2R5D, PPP2R5E, PPP3CA, PPP3CB, PPP3R1, PPT1, PRDX1, PRDX2, PRDX3, PRDX5, PRDX6, PRELP, PRKACA, PRKACB, PRKAR2A, PRKAR2B, PRKCA, PRKCB, PRKRA, PRNP, PRODH, PRPSAP1, PRPSAP2, PRRT2, PRXL2A, PRXL2B, PSAT1, PSD3, PSIP1, PSMC3, PSMC6, PSMD10, PSMD11, PSMD13, PSMD2, PSMD3, PSMD4, PSMD6, PSMD7, PSME1, PSME2, PSMF1, PTGDS, PTGES2, PTGES3, PTGR1, PTK2B, PTPN11, PTPRZ1, PURA, PYGB, PYGM, QDPR, RAB10, RAB14, RAB18, RAB1A, RAB21, RAB2A, RAB2B, RAB35, RAB3A, RAB3C, RAB3D, RAB4B, RAB5A, RAB5B, RAB5C, RAB6B, RAB7A, RAB8A, RAB8B, RAC1, RACK1, RALA, RALY, RAN, RAP1A, RAP1GAP2, RAP1GDS1, RASA1, RASAL1, RBMX, RCN2, RDX, REEP5, RGS6, RGS7, RHOB, RIDA, RNH1, ROCK2, RPH3A, RPL10A, RPL11, RPL12, RPL13, RPL13A, RPL14, RPL15, RPL17, RPL18, RPL21, RPL23A, RPL24, RPL3, RPL31, RPL34, RPL4, RPL5, RPL6, RPL7, RPL7A, RPL8, RPLP1, RPLP2, RPS11, RPS12, RPS13, RPS14, RPS15A, RPS16, RPS17, RPS18, RPS19, RPS2, RPS20, RPS23, RPS24, RPS25, RPS3, RPS3A, RPS5, RPS7, RPS8, RPS9, RRBP1, RTCB, RTN1, RTN3, RTN4, RTRAF, RUFY3, RUVBL1, S100A16, S100A8, S100A9, S100B, SAFB, SBDS, SCAI, SCAMP1, SCAMP5, SCCPDH, SCP2, SCRN1, SDHA, SDHB, SDR39U1, SEC14L2, SEC22B, SEPTIN11, SEPTIN3, SEPTIN4, SEPTIN5, SEPTIN6, SEPTIN7, SEPTIN8, SEPTIN9, SERPINA1, SERPINE2, SF3A3, SFN, SFPQ, SGTA, SH3GL1, SH3GL2, SH3GL3, SH3GLB2, SHMT2, SHTN1, SIRPA, SIRT2, SLC12A5, SLC17A7, SLC1A2, SLC1A3, SLC1A4, SLC25A11, SLC25A12, SLC25A22, SLC25A3, SLC25A4, SLC25A5, SLC25A6, SLC3A2, SLC4A4, SLC6A1, SLC6A17, SLC8A2, SMAP1, SNAP25, SNAP91, SNCA, SNCB, SNCG, SNX1, SNX12, SNX5, SNX6, SOD1, SOD2, SPTAN1, SPTB, SPTBN1, SPTBN2, SRI, SRM, SRP14, SRP54, SRP9, SRSF3, SSBP1, STAM, STIP1, STMN1, STX12, STX1A, STX1B, STX7, STXBP1, SUB1, SUCLA2, SUCLG1, SUGT1, SV2A, SV2B, SVIP, SYN1, SYN2, SYNCRIP, SYNGAP1, SYNGR3, SYNJ1, SYNPO, SYNPR, SYP, SYT1, SYT7, TAGLN, TAGLN3, TALDO1, TARDBP, TARS1, TBCE, TCP1, TF, TFAM, TFG, TGM2, THY1, TIMM44, TKFC, TKT, TLN1, TLN2, TMED10, TMED2, TMEM35A, TMOD2, TMPO, TMT1A, TMX4, TNC, TNR, TOLLIP, TOM1L2, TOMM70, TPD52, TPD52L2, TPI1, TPM4, TPP1, TPPP, TPRG1L, TPT1, TRA2B, TRAP1, TRIM2, TRIM23, TSPAN7, TST, TUBA1B, TUBA4A, TUBB, TUBB2A, TUBB2B, TUBB3, TUBB4A, TUBB4B, TXNDC17, UBA1, UBE2K, UBE2L3, UBE2M, UBE2O, UBQLN1, UBQLN2, UCHL1, UGGT1, UGGT2, UGP2, UQCRB, UQCRC1, UQCRC2, UQCRQ, USO1, USP14, USP5, USP7, UVSSA, VAMP1, VAPA, VAPB, VARS1, VAT1, VAT1L, VBP1, VCAN, VCL, VCP, VDAC1, VDAC2, VDAC3, VIM, VPS13C, VPS26B, VPS29, VPS35, VSNL1, WARS1, WASF1, WASF3, WASL, WBP2, WDR1, WDR11, WDR47, XPO1, XRCC5, XRCC6, YARS1, YWHAB, YWHAE, YWHAG, YWHAH, YWHAQ, YWHAZ, ZC2HC1A, ZNF648

Column: ADVS-12-e05484-s002.xlsx-Supp_Fig_4B_MNDTDP_Total-Gene_names
Genes (1634): A1BG, A2M, AAK1, AARS1, AASDHPPT, ABAT, ABHD10, ABHD12, ABHD14B, ABI1, ABI2, ABLIM1, ACAA1, ACAA2, ACAD8, ACADM, ACADS, ACADSB, ACADVL, ACAN, ACAT1, ACAT2, ACBD7, ACLY, ACO1, ACO2, ACOT13, ACOT7, ACOT9, ACP1, ACSL6, ACSS1, ACSS3, ACTN1, ACTN2, ACTN4, ACTR10, ACTR1A, ACTR1B, ACTR2, ACTR3, ACYP1, ACYP2, ADAM22, ADAM23, ADD1, ADD2, ADD3, ADH5, ADIRF, ADK, ADSS2, AGL, AHCY, AHCYL1, AHNAK, AHSA1, AIFM1, AIMP1, AK1, AK2, AK3, AKAP12, AKR1A1, AKR1B1, AKR7A2, AKR7A3, ALAD, ALCAM, ALDH1A1, ALDH1L1, ALDH2, ALDH4A1, ALDH5A1, ALDH6A1, ALDH7A1, ALDH9A1, ALDOA, ALDOC, ALOX5, ALYREF, AMER2, AMPH, ANK2, ANLN, ANP32A, ANP32B, ANXA1, ANXA11, ANXA3, ANXA5, ANXA6, ANXA7, AP1B1, AP1M1, AP2A1, AP2A2, AP2B1, AP2M1, AP2S1, AP3B2, AP3D1, AP3S1, APEH, APEX1, APLP1, APMAP, APOA1, APOA2, APOD, APOE, APP, APPL1, APRT, AQP4, ARF5, ARFIP2, ARHGAP1, ARHGAP26, ARHGDIA, ARHGEF7, ARL3, ARL6IP1, ARL6IP5, ARL8A, ARMC1, ARPC1A, ARPC2, ARPC3, ARPC4, ARPC5, ARPC5L, ARPP19, ASAH1, ASPA, ASRGL1, ASS1, ATIC, ATL1, ATOX1, ATP12A, ATP1A1, ATP1A2, ATP1A3, ATP1B1, ATP1B2, ATP1B3, ATP2A2, ATP2B1, ATP2B2, ATP2B3, ATP2B4, ATP5F1A, ATP5F1B, ATP5F1C, ATP5F1D, ATP5IF1, ATP5MF, ATP5MG, ATP5PB, ATP5PD, ATP5PF, ATP5PO, ATP6AP1, ATP6AP2, ATP6V0A1, ATP6V0C, ATP6V0D1, ATP6V0D2, ATP6V1A, ATP6V1B2, ATP6V1C1, ATP6V1D, ATP6V1F, ATP6V1G2, ATP6V1H, ATP8A1, ATXN10, AUH, B2M, BAG5, BAIAP2, BANF1, BASP1, BCAN, BCAP31, BCAS1, BCAT1, BCKDHA, BCKDHB, BCL2L13, BDH1, BDH2, BGN, BHMT, BID, BIN1, BKGD, BLMH, BLVRA, BLVRB, BOLA2, BOLA3, BPNT1, BRK1, BSG, BSN, BTBD8, BTF3, BTF3L4, C11orf68, C1QBP, C3, CA1, CA2, CA4, CAB39, CAB39L, CACNA2D1, CACYBP, CADM1, CADM2, CADM3, CADM4, CADPS, CALB1, CALB2, CALR, CALU, CAMK2A, CAMK2B, CAMK2G, CAMKV, CAND1, CANX, CAP1, CAP2, CAPG, CAPN1, CAPN2, CAPNS1, CAPZA1, CAPZA2, CAPZB, CARHSP1, CARS1, CASK, CAST, CAT, CBR1, CBX1, CBX3, CCT2, CCT3, CCT4, CCT5, CCT6A, CCT7, CCT8, CD200, CD38, CD44, CD47, CD59, CD81, CD9, CD99L2, CDC37, CDC42, CDH13, CDK5, CDS2, CDV3, CELF2, CEND1, CES1, CFB, CFDP1, CFL1, CFL2, CHCHD4, CHGB, CHID1, CHL1, CHMP2A, CHMP3, CHORDC1, CIRBP, CISD1, CISD2, CKAP5, CKB, CKMT1A, CLASP2, CLDN11, CLIC1, CLIC4, CLIP2, CLPB, CLSTN1, CLTA, CLTB, CLTC, CLTCL1, CLU, CMBL, CMPK1, CNDP2, CNN3, CNOT3, CNP, CNRIP1, CNTFR, CNTN1, CNTN2, CNTNAP1, CNTNAP2, COL1A2, COMT, COPA, COPE, COPS2, COPS3, COPS4, COPS5, COPS6, COPS8, CORO1A, CORO1B, CORO1C, CORO2B, COTL1, COX4I1, COX5A, COX5B, COX6B1, COX6C, COX7A2, COX7C, COXFA4, CPE, CPLX1, CPLX2, CPNE4, CPNE5, CPNE6, CPNE9, CPPED1, CPSF6, CPT2, CRABP1, CRAT, CRIP2, CRK, CRKL, CRLF2, CRMP1, CRYAB, CRYL1, CRYM, CRYZ, CRYZL1, CS, CSE1L, CSNK1G3, CSNK2B, CSRP1, CST3, CSTB, CTBP1, CTNNA2, CTNNB1, CTNND2, CTSB, CTSD, CTSH, CTTN, CUL3, CUL4B, CUL5, CUTA, CYB5R1, CYB5R2, CYB5R3, CYC1, CYCS, CYFIP1, CYFIP2, CYRIA, CYRIB, CZIB, DAG1, DARS1, DAZAP1, DBI, DBN1, DBNL, DCLK1, DCPH1, DCTN1, DCTN2, DCTN3, DCTN4, DCTN6, DCUN1D1, DCXR, DDAH1, DDAH2, DDB1, DDX1, DDX17, DDX6, DECR1, DES, DHPS, DHRS4, DHRS7, DHX9, DIABLO, DIRAS2, DLAT, DLD, DLG1, DLG2, DLG3, DLG4, DLST, DMTN, DMXL2, DNAJA1, DNAJB2, DNAJB4, DNAJC5, DNAJC6, DNM1, DNM1L, DNM2, DNM3, DNPEP, DNPH1, DPP10, DPP3, DPP6, DPP7, DPYSL2, DPYSL3, DPYSL4, DPYSL5, DST, DSTN, DTD1, DUSP3, DUT, DYNC1H1, DYNC1I1, DYNC1I2, DYNC1LI1, DYNC1LI2, DYNLL2, DYNLRB1, DYNLT1, DYNLT3, ECH1, ECHDC1, ECHS1, ECI2, EDF1, EEA1, EEF1A2, EEF1B2, EEF1D, EEF1G, EEF2, EFHD2, EHD3, EIF2S2, EIF3A, EIF3B, EIF3F, EIF3J, EIF3K, EIF3M, EIF4A2, EIF4B, EIF4E, EIF4G1, EIF4G3, EIF5, ELAVL1, ELAVL3, ELOB, ELOC, ENDOD1, ENO1, ENO2, ENOPH1, ENPP6, ENSA, EPB41, EPB41L1, EPB41L2, EPB41L3, EPDR1, EPHX1, EPN1, EPRS1, EPS15L1, ERCC3, ERH, ERI3, ERMN, ERO1A, ERP29, ERP44, ESD, ESYT2, ETF1, ETFA, ETFB, ETHE1, EVL, EWSR1, EZR, F3, FABP3, FABP5, FABP7, FAH, FAHD1, FAIM2, FAM120A, FARSA, FARSB, FASN, FBXO2, FDPS, FDXR, FECH, FER1L5, FERMT2, FGA, FGB, FGF1, FGG, FH, FHL1, FIS1, FKBP1A, FKBP3, FKBP4, FLNA, FLNB, FLOT1, FLOT2, FN3K, FN3KRP, FNBP1, FNTA, FSCN1, FSD1L, FTH1, FTL, FUBP1, FUS, FXN, FXYD6, G6PD, GAA, GAB2, GABARAPL2, GAD2, GALE, GAMT, GANAB, GAP43, GAPDH, GAS7, GATD1, GATM, GCA, GCDH, GCLC, GCSH, GDA, GDAP1, GDAP1L1, GDI1, GDI2, GEMIN5, GET3, GFAP, GGACT, GGCT, GGH, GGT7, GJA1, GLIPR2, GLO1, GLOD4, GLS, GLTP, GLUL, GMFB, GMPS, GNA11, GNA13, GNAI2, GNAO1, GNAQ, GNAS, GNAZ, GNB1, GNB2, GNB4, GNB5, GNG12, GNG2, GNG4, GNG7, GNPDA1, GOT1, GOT2, GPC1, GPD1, GPD1L, GPD2, GPHN, GPI, GPM6A, GPM6B, GPN3, GPR158, GPRIN1, GPX1, GPX4, GRB2, GRHPR, GRM2, GSK3A, GSK3B, GSR, GSS, GSTM2, GSTM3, GSTM4, GSTM5, GSTO1, GSTP1, GYG1, H1-0, H1-10, H1-2, H1-3, H1-4, H1-5, H4C1, HADH, HADHA, HADHB, HAGH, HAPLN1, HAPLN2, HAPLN4, HARS1, HBA1, HBB, HBD, HCLS1, HCN4, HDDC2, HDDC3, HDGF, HDGFL3, HDHD2, HDHD3, HEBP1, HEBP2, HEPACAM, HEXB, HGS, HIBADH, HIBCH, HINT1, HINT2, HK1, HMGA1, HMGCL, HMGN1, HMGN3, HNMT, HNRNPA2B1, HNRNPA3, HNRNPAB, HNRNPD, HNRNPDL, HNRNPF, HNRNPH1, HNRNPH3, HNRNPK, HNRNPL, HNRNPM, HNRNPR, HNRNPU, HOMER1, HOPX, HP1BP3, HPCAL4, HPRT1, HPX, HSD17B10, HSD17B12, HSD17B4, HSD17B8, HSDL2, HSP90AA1, HSP90AB1, HSP90B1, HSPA12A, HSPA12B, HSPA2, HSPA4, HSPA4L, HSPA5, HSPA8, HSPA9, HSPB1, HSPB8, HSPD1, HSPE1, HSPH1, HUWE1, HYI, HYOU1, IAH1, ICAM5, IDH1, IDH2, IDH3A, IDH3B, IDH3G, IDI1, IDS, IFI16, IGL, IGSF8, ILF2, ILF3, IMMT, IMPA1, INA, INPP1, INTS6, IPO5, IQGAP1, IQSEC2, IRGQ, ISCU, ISOC1, ISOC2, IST1, ITFG1, ITGAV, ITGB1, ITIH4, ITPA, IVD, JAM2, JPT1, KARS1, KBTBD11, KCNAB2, KCNIP2, KCTD12, KHDRBS1, KHSRP, KIAA0513, KIF21A, KIF5B, KIF5C, KLC1, KPNB1, KRAS, KTN1, KYAT3, L1CAM, LAMP1, LAMP2, LAMTOR1, LANCL1, LANCL2, LAP3, LARP1, LARS1, LASP1, LCMT1, LCP1, LDHA, LDHB, LETM1, LGALS1, LGALS3, LGALS3BP, LGALSL, LGI1, LHPP, LINGO1, LMNA, LMNB2, LONP1, LPP, LRG1, LRP1, LRPAP1, LRPPRC, LRRC47, LRRC57, LRRC59, LSAMP, LSM12, LSM2, LSM4, LSM8, LTA4H, LY6H, LZIC, LZTFL1, MACF1, MACROD1, MACROD2, MACROH2A1, MADD, MAG, MAOB, MAP1A, MAP1B, MAP1LC3A, MAP1S, MAP2, MAP2K1, MAP2K4, MAP4, MAP6, MAP7D1, MAP7D2, MAPK1, MAPK3, MAPRE1, MAPRE2, MAPRE3, MAPT, MARCKS, MAT2A, MAT2B, MATR3, MBP, MCAM, MCCC2, MCEE, MCTS1, MDH1, MDH2, ME1, ME2, ME3, MECP2, MECR, MGLL, MGST3, MIF, MIX23, MMAA, MMUT, MOG, MPI, MPST, MRAS, MRPL12, MSN, MT-ATP6, MT-CO2, MT-ND2, MT3, MTAP, MTCH2, MTCL3, MTPN, MTURN, MVP, MYCBP2, MYEF2, MYH10, MYH11, MYH9, MYL6, MYO5A, MYO6, MYO7B, NACA, NAGK, NAMPT, NANS, NAP1L1, NAP1L4, NAPA, NAPB, NAPG, NARS1, NAXD, NAXE, NCALD, NCAM1, NCAM2, NCAN, NCDN, NCEH1, NCKAP1, NCS1, NDRG1, NDRG2, NDRG3, NDRG4, NDUFA10, NDUFA12, NDUFA2, NDUFA5, NDUFA7, NDUFA9, NDUFAB1, NDUFAF4, NDUFB9, NDUFS1, NDUFS2, NDUFS3, NDUFS4, NDUFS6, NDUFS8, NDUFV1, NDUFV2, NDUFV3, NECAP1, NECTIN1, NEFH, NEFL, NEFM, NEGR1, NENF, NEO1, NFASC, NFS1, NFU1, NHERF1, NIF3L1, NIPSNAP1, NIPSNAP2, NIPSNAP3A, NISCH, NIT1, NIT2, NME1, NMT1, NNT, NOL3, NONO, NPC2, NPEPPS, NPM1, NPTN, NPTX1, NQO1, NQO2, NRAS, NRBP1, NRCAM, NRGN, NRXN3, NSF, NSFL1C, NT5C2, NT5DC3, NTM, NTRK2, NUCB1, NUCKS1, NUCLEOLIN, NUDC, NUDCD3, NUDT21, NUDT3, NUDT5, NUMBL, NUTF2, OAT, OCRL, OGA, OGDH, OGDHL, OGFRL1, OGN, OLA1, OMG, OPA1, OPALIN, OPCML, ORM1, ORM2, OSBP, OSBPL1A, OTUB1, OXCT1, OXR1, P4HB, PA2G4, PABPC4, PACS1, PACSIN1, PACSIN2, PADI2, PAFAH1B1, PAFAH1B2, PAFAH1B3, PAICS, PAK1, PAK2, PAK3, PALM, PALM2AKAP2, PAM, PARK7, PARP1, PC, PCBP1, PCCA, PCCB, PCDH1, PCDH9, PCLO, PCMT1, PCNT, PCNX2, PCP4, PCP4L1, PCSK1, PCSK1N, PCYOX1, PCYT2, PDAP1, PDCD5, PDCD6, PDCD6IP, PDE1A, PDE2A, PDHA1, PDHB, PDHX, PDIA3, PDIA4, PDIA6, PDK2, PDK3, PDLIM5, PDXK, PDXP, PEA15, PEBP1, PEF1, PEPD, PFAS, PFDN2, PFDN6, PFKL, PFKM, PFKP, PFN1, PFN2, PGAM1, PGAM2, PGD, PGK1, PGK2, PGLS, PGM1, PGM2L1, PGM3, PGP, PGRMC1, PHB1, PHB2, PHGDH, PHPT1, PHYHIP, PHYHIPL, PICALM, PIN1, PIN4, PIP4K2A, PIP4K2C, PITHD1, PITPNA, PITPNB, PITRM1, PKM, PLCB1, PLCD1, PLCXD3, PLEC, PLIN3, PLP1, PLPBP, PLPP3, PLS3, PLXNA1, PLXNA4, PMP2, PMPCA, PMPCB, PNP, PNPO, PON2, PPA1, PPA2, PPIA, PPIB, PPIF, PPM1A, PPM1H, PPME1, PPP1CB, PPP1R11, PPP1R12A, PPP1R14A, PPP1R7, PPP2CA, PPP2CB, PPP2R1A, PPP2R2A, PPP2R5D, PPP2R5E, PPP3CA, PPP3CB, PPP3R1, PPP5C, PPT1, PRC1, PRDX1, PRDX2, PRDX3, PRDX4, PRDX5, PRDX6, PRELP, PREP, PREPL, PRKACA, PRKACB, PRKAR2A, PRKAR2B, PRKCA, PRKCB, PRKCG, PRKCSH, PRKRA, PRMT5, PRNP, PRODH, PRPSAP1, PRPSAP2, PRRT2, PRXL2A, PRXL2B, PSAP, PSAT1, PSD3, PSIP1, PSMA1, PSMA3, PSMA4, PSMA5, PSMA6, PSMB1, PSMB2, PSMB3, PSMB5, PSMB6, PSMB7, PSMC3, PSMC6, PSMD10, PSMD11, PSMD13, PSMD2, PSMD3, PSMD4, PSMD6, PSMD7, PSME1, PSME2, PSMF1, PSPC1, PTGDS, PTGES2, PTGES3, PTGR1, PTGR2, PTK2B, PTMA, PTMS, PTN, PTPA, PTPN11, PTPRD, PTPRZ1, PURA, PVALB, PYGB, PYGM, QDPR, RAB10, RAB14, RAB18, RAB1A, RAB21, RAB2A, RAB2B, RAB35, RAB3A, RAB3C, RAB3D, RAB4B, RAB5A, RAB5B, RAB5C, RAB6B, RAB7A, RAB8A, RAB8B, RAC1, RACK1, RALA, RALB, RALY, RAN, RAP1A, RAP1B, RAP1GAP2, RAP1GDS1, RASA1, RASAL1, RBBP9, RBMX, RBP1, RCN2, RDX, REEP5, RGS6, RGS7, RHOB, RIDA, RMDN1, RND1, RNH1, RNPEP, RO60, ROCK2, RPA3, RPH3A, RPL10A, RPL11, RPL12, RPL13, RPL13A, RPL14, RPL15, RPL17, RPL18, RPL21, RPL23A, RPL24, RPL3, RPL31, RPL34, RPL4, RPL5, RPL6, RPL7, RPL7A, RPL8, RPLP1, RPLP2, RPS11, RPS12, RPS13, RPS14, RPS15A, RPS16, RPS17, RPS18, RPS19, RPS2, RPS20, RPS21, RPS23, RPS24, RPS25, RPS3, RPS3A, RPS5, RPS7, RPS8, RPS9, RPSA, RRBP1, RTCB, RTN1, RTN3, RTN4, RTRAF, RUFY3, RUVBL1, S100A1, S100A11, S100A13, S100A16, S100A4, S100A8, S100A9, S100B, SAFB, SARS2, SBDS, SCAI, SCAMP1, SCAMP5, SCARB2, SCCPDH, SCG2, SCLY, SCN2B, SCOC, SCP2, SCRN1, SDHA, SDHB, SDR39U1, SEC14L2, SEC22B, SELENBP1, SELENOM, SEMA4D, SEPTIN11, SEPTIN3, SEPTIN4, SEPTIN5, SEPTIN6, SEPTIN7, SEPTIN8, SEPTIN9, SERBP1, SERPINA1, SERPINA3, SERPINB6, SERPINE2, SERPINI1, SETD2, SF3A3, SF3B3, SFN, SFPQ, SFXN3, SGIP1, SGTA, SGTB, SH3BGRL, SH3BGRL2, SH3BGRL3, SH3GL1, SH3GL2, SH3GL3, SH3GLB1, SH3GLB2, SHMT2, SHTN1, SIRPA, SIRT2, SKP1, SLC12A5, SLC17A7, SLC1A2, SLC1A3, SLC1A4, SLC25A11, SLC25A12, SLC25A22, SLC25A3, SLC25A4, SLC25A5, SLC25A6, SLC3A2, SLC4A4, SLC6A1, SLC6A17, SLC8A2, SMAP1, SMG9, SNAP25, SNAP91, SNCA, SNCB, SNCG, SND1, SNRNP70, SNRPA, SNRPD2, SNTA1, SNU13, SNX1, SNX12, SNX3, SNX5, SNX6, SOD1, SOD2, SORBS1, SORD, SPANXD, SPARCL1, SPEN, SPP1, SPR, SPTAN1, SPTB, SPTBN1, SPTBN2, SRI, SRM, SRP14, SRP54, SRP9, SRSF1, SRSF3, SRSF7, SSB, SSBP1, STAM, STIP1, STMN1, STMN2, STRAP, STUB1, STX12, STX1A, STX1B, STX7, STXBP1, SUB1, SUCLA2, SUCLG1, SUGT1, SULT4A1, SUMF2, SV2A, SV2B, SVIP, SYDE2, SYN1, SYN2, SYN3, SYNCRIP, SYNGAP1, SYNGR3, SYNJ1, SYNPO, SYNPR, SYP, SYT1, SYT7, TAF15, TAGLN, TAGLN2, TAGLN3, TALDO1, TARDBP, TARS1, TATDN2, TBCA, TBCB, TBCE, TCEAL6, TCP1, TF, TFAM, TFG, TGM2, THOP1, THY1, THYN1, TIMM10, TIMM44, TIMM9, TIPRL, TKFC, TKT, TLN1, TLN2, TMED10, TMED2, TMEM35A, TMOD2, TMPO, TMSB4X, TMT1A, TMX4, TNC, TNIK, TNR, TOLLIP, TOM1, TOM1L2, TOMM70, TPD52, TPD52L2, TPI1, TPM1, TPM3, TPM4, TPP1, TPP2, TPPP, TPPP3, TPR, TPRG1L, TPT1, TRA2B, TRAP1, TRAPPC6B, TRIM2, TRIM23, TRIM60, TSN, TSPAN7, TSPAN8, TST, TTC1, TTR, TUBA1B, TUBA4A, TUBB, TUBB2A, TUBB2B, TUBB3, TUBB4A, TUBB4B, TUBB8, TXN, TXN2, TXNDC12, TXNDC17, TXNDC5, TXNL1, TXNRD1, U2AF2, UBA1, UBA3, UBE2I, UBE2K, UBE2L3, UBE2M, UBE2O, UBE3A, UBE4A, UBQLN1, UBQLN2, UCHL1, UFC1, UFM1, UGGT1, UGGT2, UGP2, UQCRB, UQCRC1, UQCRC2, UQCRH, UQCRQ, USO1, USP14, USP5, USP7, UVSSA, VAC14, VAMP1, VAPA, VAPB, VARS1, VAT1, VAT1L, VBP1, VCAN, VCL, VCP, VDAC1, VDAC2, VDAC3, VIM, VPS13C, VPS25, VPS26B, VPS29, VPS35, VRTN, VSNL1, VTA1, WARS1, WASF1, WASF3, WASL, WBP2, WDR1, WDR11, WDR44, WDR47, WIPF2, XPNPEP1, XPO1, XRCC5, XRCC6, YARS1, YWHAB, YWHAE, YWHAG, YWHAH, YWHAQ, YWHAZ, ZC2HC1A, ZNF575, ZNF648
